Gene lists read by software from the paper's tables and supplementary files (Rummagene). Names were converted to human gene symbols, whatever the organism studied; row order is not kept.

Genes (29): BIRC3, HLA-B, MYD88, NFKBIA, RSAD2, TANK, GCLC, HLA-DRB1, CD74, TFRC, TNF, TRAFD1, REL, HLA-G, HLA-DQA1, LGALS3BP, CXCL2, SDC4, CXCL8, FCGR1A, IL6, ICAM1, IFIH1, HLA-DMA, SCD, TAP1, APOL6, IL1B, RIPK2
Column: 41467_2019_8854_MOESM7_ESM.xlsx-SupplementaryData4-SYMBOL
Caption: pilot study was conducted to identify (through differential gene-expression analysis) and down-select (through clustering) RV1**4**  Supplementary Data 4

Genes (97): TAP1, IRF5, PSME2, LAP3, IL15RA, NLRC5, SPPL2A, HLA-DRB1, SOCS1, SERPING1, CD69, GBP4, SLAMF7, SAMD9L, MTHFD2, CCL7, CASP7, PARP14, PNP, EIF4E3, BPGM, FGL2, TRIM21, TAPBP, IRF1, TRIM26, IFI27, CD38, IL4R, CSF2RB, MT2A, PSMB10, PSMA3, TRAFD1, CXCL10, IRF4, HLA-DMA, LCP2, ITGB7, CD40, SP110, CFB, IRF8, P2RY14, PDE4B, RIPK1, OGFR, GBP6, PSMB8, CIITA, CASP4, JAK2, TNFSF10, PSMB9, CCL2, SOCS3, TNFAIP2, STAT1, GZMA, RTP4, HLA-A, ZNFX1, PIM1, ST3GAL5, ADAR, CASP1, TOR1B, VAMP5, IFI35, BATF2, CD274, HLA-DQA1, UBE2L6, RBCK1, CFH, IL15, CMPK2, IDO1, WARS1, CXCL9, PSME1, APOL6, PFKP, EPSTI1, FCGR1A, FAS, UPP1, GCH1, RIPK2, CD74, IRF2, LGALS3BP, CDKN1A, RIGI, ICAM1, ARL4A, TXNIP
Column: 41467_2019_8854_MOESM17_ESM.xlsx-SupplementaryData14-SYMBOL
Caption: Supplementary Data 14

Genes (7): TAP2, IL15, HLA-DRB1, TAP1, HLA-DMA, IL15RA, IL4R
Column: 41467_2019_8854_MOESM18_ESM.xlsx-SupplementaryData15-SYMBOL
Caption: the transcription factor STAT1 as their key regulator (Supplementary Fig. 7 and Supplementary Data 13–**15**)  Supplementary Data 15

Genes (167): AARS1, HLA-DRA, MAP3K7, FGR, EPSTI1, CCR1, IL1B, GLMN, CXCL10, ISG20, ETS1, RNF31, NMI, EIF2AK2, SERPING1, IDO1, ITK, FCGR1A, CD8A, XAF1, FAS, C1S, IL4R, TRIM14, ZNFX1, GPR65, DHX58, IFITM3, CD38, CMPK2, RARS1, SRGN, GCH1, IL4, LIF, GZMA, ITGB7, IL11, IL18RAP, TXNIP, SAMD9L, PFKP, HLA-DMA, PSMA2, IL15, MX2, APBB1, ACVR2A, IFNG, BATF2, CCR5, IFI44, SELP, IRF8, VAMP5, FCGR2B, SOCS1, CFB, PARP12, ABCE1, DARS1, IFI35, IL13, TRAFD1, SLAMF7, IRF7, RSAD2, IL12RB1, TLR6, IL2RB, C2, IFIT1, TRIM21, LY75, GBP6, GALNT1, OASL, SP110, ELANE, TNF, HLA-A, RIGI, CCL7, IRF1, IFIH1, SPPL2A, OAS3, TOR1B, LATS2, CCND3, IRF5, WARS1, MX1, UBE2N, CDKN1A, TLR3, TDRD7, CCL4, IRF9, IL9, IL2, ICAM1, HLA-DMB, TGFB1, ITGB2, HERC6, HELZ2, CMTR1, KLRD1, RTP4, CXCL9, ABI1, CIITA, OAS2, STAT2, LGALS3BP, IL6, PSME2, GPR18, CASP3, HIF1A, SLC25A28, BST2, RIPK2, EREG, TRIM26, USP18, XCL1, RBCK1, STAT1, ELF4, TNFSF10, IFNGR2, IL10, LAP3, CD80, STAT4, GBP2, JAK2, NFKBIA, PARP14, CXCL11, ISG15, IFIT2, EIF4G3, IFI27, CSF1, DYRK3, CD1D, HLA-DQA1, FGL2, HDAC9, TAP1, PLA2G4A, OGFR, LY6E, VAMP8, NOD1, EIF3J, PSMB10, VCAM1, IFITM2, GBP4, ZBP1, IFI44L, FASLG, IL18BP
Column: 41467_2019_8854_MOESM13_ESM.xlsx-SupplementaryData10-Unnamed_1
Caption: Supplementary Data 10

Genes (29): PTGS2, PGM1, CCNG1, XBP1, RIPK2, ETF1, SLC2A3, NFKB1, CCL20, NAMPT, RELA, CXCL2, HMGCS1, BCL2A1, IFIH1, SLC2A1, BMP2, IL12B, RELB, CXCR4, IFI30, PLOD2, CDKN1A, TNFSF9, IRF7, TGIF1, DDIT4, UNG, EFNA1
Column: 41467_2019_8854_MOESM10_ESM.xlsx-SupplementaryData7-SYMBOL
Caption: AP2 vesicle, CTSA, CTSB, CTSD coding for cathepsins A, B, and D; Supplementary Data **7**  Supplementary Data 7

Genes (12): CASP3, LY6E, MX2, PARP14, IFITM3, TRIM26, XCL1, SERPING1, TNFSF10, ISG15, FAS, IL18BP
Column: 41467_2019_8854_MOESM15_ESM.xlsx-SupplementaryTableData12-SYMBOL
Caption: correlated to each other only in DPB1*13+ vaccinees (Fig. 5a, b and Supplementary Data 9–**12**)  Supplementary Data 12

Genes (296): B4GALT5, CFP, CSF1, FJX1, CTH, TNFAIP2, ZNFX1, MTHFD2, CCNF, TES, PLOD2, PITPNB, MX2, SAMD9L, COPS5, HMBS, HBEGF, ATP2B1, PNP, EIF2S2, CMKLR1, OASL, PPA1, TBK1, PARP12, CCL4, ADAR, IFIT1, DUSP1, PPIA, IL23A, MX1, ISG15, TNF, PFKP, PFKFB3, CXCR4, SLC2A6, UCHL5, TRIB1, HLA-A, AK4, PHLDA2, TSC22D1, SMAD3, IFITM3, UFM1, LY6E, NFKBIA, SERPING1, UBE2D3, MTHFD2L, TRIP10, CCND1, NFKB1, SDF2L1, CCT6A, SCD, BTG1, CEBPB, ACTR2, TFRC, GPI, IFI44L, IFIH1, IL1A, SQLE, GBE1, IFNGR2, RRM2, DAPP1, PTGS2, IL6, STAT1, HSPA4, SLC2A1, PSMC4, TNFAIP3, RIPK2, TNFSF9, PNRC1, IRS2, NINJ1, ZFP36, ATP6V1D, CCL2, TNFAIP6, NAMPT, IL12B, INSIG1, USP18, GADD45B, MAP2K3, GTF2H1, TGIF1, IFNAR2, ST3GAL5, IFI27, PTX3, XBP1, CXCL10, BCAT1, VEGFA, SERPINB8, ARPC5L, PLEK, PHGDH, JUN, SNN, STAT2, SERP1, HSPA9, F2RL1, TIPARP, RPN1, ATP2A2, NIBAN1, RIT1, TRAFD1, PSMD12, TMEM97, LAMB3, FGL2, NLRC5, LDLR, DENND5A, SC5D, CD86, CXCL6, KDM6B, TPI1, GOT1, GADD45A, RSAD2, CCNG1, PSMD13, HMGCR, DUSP4, PSMA4, NFIL3, CXCL3, EGR1, SLC7A11, STIP1, PMEPA1, PANX1, RBCK1, TNFAIP8, GPR183, CYB5B, IRF2, PSMA3, EPRS1, MVP, NR4A2, CANX, VAMP5, STAT3, TOMM40, HSP90B1, DNAJB4, RELB, IL6ST, SLC7A5, MARCKS, CXCL2, PSPH, ABCF2, FOSB, ITGB7, TRIM26, CSF2, ACACA, ELOVL6, NHERF1, TNFSF10, DRAM1, PLK1, PSMB5, GSK3B, ACLY, FOSL2, SOCS3, STC1, SEC11A, SLC2A3, BCL2A1, IDI1, OGFR, NMT1, ABCA1, PGM1, GMPS, IL10RA, ERO1A, TXNRD1, KLF10, TRIB3, PGK1, NFE2L2, EEF1E1, PSMC6, XCL1, ICAM1, PNO1, DDIT4, TAPBP, PTGER4, SIK1, SLC16A6, LTA4H, FUT4, HES1, PSMG1, UNG, HSPA5, EHD1, RAB1A, PTPN6, PSMD14, CACYBP, P4HA1, ACKR3, NR4A3, TCEA1, SLC6A6, CD69, POLR3G, GGA2, BATF2, PSME3, MYD88, IRF1, FADS2, MLLT11, BHLHE40, ACTR3, TUBA4A, CD83, HSPE1, SLA, EGR3, PSAT1, PLPP3, IL18BP, TRIM25, ETF1, DUSP5, SSR1, IL15RA, CCL20, SORD, EIF1, NFKBIE, FKBP2, RNF31, SYTL2, ASNS, BMP2, G0S2, HMGCS1, LAP3, IFI30, DHCR24, SOD2, ELOVL5, NUPR1, SLC37A4, CXCL1, PDE4B, RELA, MAP3K8, CDKN1A, PSMC2, PPP1R15A, JAG1, ENO1, C1S, FDXR, IFI35, DHFR, HSPD1, GEM, FADS1, ALDOA, F3, CYP51A1, TNIP1, PIK3R3, IRF7, CFLAR, BTG3, USO1, INHBA, PARP14, EFNA1
Column: 41467_2019_8854_MOESM8_ESM.xlsx-SupplementaryData5-Unnamed_1
Caption: the case–control study2 that included 30 participants that acquired HIV-1 after vaccination (cases) and 1**5**  Supplementary Data 5

Genes (230): HLA-DMA, IL2, PSMA3, AUTS2, PSME2, CFB, BCL3, TBK1, TFRC, NIBAN1, PNO1, MYC, MYD88, ACLY, IFI44, MTHFD2L, STARD4, GCH1, EREG, DEGS1, CXCL9, LGALS3BP, SLC1A5, F2, CCNL1, F2RL1, CD274, GLRX, CYB5B, CD40, PSMA2, COPS5, HPRT1, FCGR2B, CXCL11, ADD3, CSF2RB, PTPN1, LITAF, PSMC6, IL18BP, DRAM1, PSMD14, BATF2, SOCS1, GADD45A, TPI1, TNFAIP2, EDN1, CD80, RSAD2, PSMB8, CXCL2, CXCL13, NCOA3, RRP9, CCNG1, GBP2, TNFAIP6, ICAM1, IDI1, TDRD7, ELOVL6, TNFSF10, TMT1B, GPR65, MAP4K1, RPL39, PSMC2, BCL6, JAK2, NFE2L2, ARID5B, MAP3K7, MARCHF1, VAMP5, IL15RA, RDH11, TAP1, B4GALT1, TNF, LDLR, EPSTI1, CCT6A, LAP3, GZMB, SOCS5, ABCE1, SLAMF7, IL9, FOSL1, TANK, CD69, CD74, TNFAIP3, IFNG, CASP1, HDAC9, STAT1, IRF2, ZNFX1, NFKBIA, KLF9, SSR1, APBB1, USP18, PTGS2, CASP8, TLR1, IRF9, RPS3A, ACHE, FGR, SDC4, CYP51A1, NFYC, EEF1E1, CMKLR1, TPD52, ID2, CD3E, BCL10, IFIH1, NFIL3, LCP2, CD38, SCD, CXCL10, TRAFD1, IGSF6, IL2RG, SOD2, F2R, IRF8, WARS1, ZBTB10, ST3GAL5, SPSB1, GZMA, CTSS, PTPRC, HLA-DRB1, RIPK2, MCM2, CD1D, HLA-DQA1, CCR2, PDLIM5, PRKCB, TGFB2, IL2RA, SPPL2A, STAT5A, RNF19B, ACTR3, FGL2, IL2RB, IRF1, CD40LG, RPL9, EIF5A, IL12A, JUNB, HLA-B, MAP3K8, CASP7, IDO1, IL4, GCNT1, UBE2N, PSMA4, MRPL3, BHLHE40, IFNAR2, NUFIP1, DUSP5, HSPD1, TRIM21, FADS1, MTHFD2, SAT1, GTF2H1, DAPP1, NMI, PELI1, IMMT, ME1, IL27RA, STAT4, SORD, ISOC1, STAT3, GBP6, EGR2, RIT1, TRAT1, LDHA, MCL1, FCGR1A, SERPING1, HIF1A, RCAN1, IL4R, IER5, ELOVL5, HLA-G, PLA2G4A, FAS, BIRC3, SELP, YRDC, APOL6, ATP6V1D, PSME3, GCLC, NOD1, RARS1, REL, BRCA1, CD2, PRF1, NCR1, NME1, SC5D, PPA1, PSMD12, PTGER4, XBP1, UFM1, GBP4
Column: 41467_2019_8854_MOESM5_ESM.xlsx-SupplementaryData2-Unnamed_1
Caption: Supplementary Data 2

Paper: PMC6382801
